Source: Rummagene, which extracts columns of genes from supplementary tables. Genes are given as human symbols even where the study used another organism, and not in the table's order.

Genes (24): GABRA4, PTPN5, SLC6A4, ALDH1A1, MAPK1, CARTPT, MBD3, OPRM1, CHRM2, PENK, HTR1B, HTR1A, DRD5, CHRNA5, OPRL1, MBD1, GRIN2B, OPRD1, GRIN2C, DRD1, OPRK1, RGS19, DNMT1, ADH4
Column: pone.0065648.s005.doc-0-Genes
Caption: **Table S3**  Differentially methylated CpGs in European American (EA) alcoholics who were exposed to childhood adversity (CA). (DOC)  Click here for additional data file

Genes (5): SLC6A3, MAOB, GRIN2A, GABRG3, ADH5
Column: pone.0065648.s008.doc-0-Genes
Caption: and **Table S6**  Differentially methylated promoter regions of genes in African Americans (AAs) who were exposed to childhood adversity (CA). (DOC)  Click here for additional data file

Genes (18): PDYN, ALDH1A1, SLC6A4, ALDH2, CNR1, MBD3, RGS17, DRD5, GAD1, GABRB3, NCAM1, GRIN2C, CHRNA7, HTR1A, ADH5, GABRG2, PPP1R1B, DNMT1
Column: pone.0065648.s006.doc-0-Genes
Caption: **Table S4**  Differentially methylated CpGs in African American (AA) healthy controls who were exposed to childhood adversity (CA). (DOC)  Click here for additional data file

Genes (82): GABRB1, HTR2C, PPP1R1B, ANKK1, OPRL1, DRD4, GAD1, MBD1, DNMT3A, SLC6A4, POMC, CREB1, CHRM2, GRIN2C, GABRG1, RGS19, GABRA4, GABRA2, CHRNA3, FYN, DNMT1, GRIN2B, COMT, DNMT3B, CARTPT, GABRG2, SLC6A1, RGS17, DRD1, DDC, GAD2, ALDH2, RGS9, HTR3A, ALDH1A1, GABRA5, GABRG3, MAPK1, CHRNA7, DRD2, PENK, ADH4, GRIN2A, HTR2A, TPH1, OPRM1, GABRA6, RGS20, TTC12, HTR1A, PPP1R9B, HTR1B, GABRA3, PTPN5, HTR3B, GABRA1, DBH, GRIN1, MBD3, MECP2, OPRK1, ADH5, HTR2B, CNR1, GABRB3, MBD4, NCAM1, DRD5, CHRNA4, PDYN, CHRNB4, PNOC, OPRD1, ADH1C, MAOA, SLC6A3, MAOB, PPA1, GABRB2, MBD2, CHRNA5, GRIN2D
Column: pone.0065648.s003.doc-0-Gene
Caption: **Table S1**  Information of 384 CpGs in promoter regions of 82 candidate genes. (DOC)  Click here for additional data file

Genes (21): CHRM2, PENK, MAOB, CHRNA5, GRIN2D, CHRNA4, DRD5, HTR1B, PPA1, HTR1A, DRD1, DNMT1, GABRA6, OPRM1, CARTPT, OPRL1, ALDH1A1, ADH4, RGS19, SLC6A3, GABRG1
Column: pone.0065648.s007.doc-0-Genes
Caption: **Table S5**  Differentially methylated CpGs in European American (EA) healthy controls who were exposed to childhood adversity (CA). (DOC)  Click here for additional data file

Paper: PMC3683055
